Paper: PMC12746843
Source: Rummagene, which extracts columns of genes from supplementary tables. Genes are given as human symbols even where the study used another organism, and not in the table's order.

Column: jir-18-18079.nxml-Table_4-Target_of_Action
Genes (6): AHR, IL13, IL31RA, PDE4A, TACR1, TRPV1
